Paper: PMC8034132
Source: Rummagene, which extracts columns of genes from supplementary tables. Genes are given as human symbols even where the study used another organism, and not in the table's order.

Column: 13578_2021_Article_583.nxml--m
Caption: the tumor-promoting and anti-tumor effects of several important m6A regulatory proteins on CRC (Table **1**)  The roles of different m6A regulators in CRCWritersMETTL3MYCCCNE1HK2/GLUT1GLUT1CBX8SOCS2HSF1RP11miR-1246–METTL14XISTmiR-375WTAPErasersFTOALKBH5ReadersYTHDF1YTHDF3YTHDC1YTHDC2hnRNPCL2
Genes (16): CCNE1 ALKBH5 HSF1 METTL3 WTAP SOCS2 YTHDF1 SLC2A1 METTL14 FTO PRPF31 MYC YTHDF3 CBX8 YTHDC2 YTHDC1
